Paper: PMC11247868
Source: Rummagene, which extracts columns of genes from supplementary tables. Genes are given as human symbols even where the study used another organism, and not in the table's order.

Column: 12885_2024_12626_MOESM2_ESM.xlsx-Table_S3-Unnamed_2
Genes (204): ACP7, ADCY4, AGRN, AK5, AKAP19, AKR1B1, ALDOA, AMIGO3, AMPH, ANKRD13B, AP3B2, ARHGAP20, ASCL1, ASCL2, B4GALNT2, BCAT1, BCL2, BEND5, BICC1, BOC, C12orf42, C16orf86, CACNA1C, CACNB2, CADM1, CCDC106, CCDC178, CD1D, CD34, CDH13, CDH2, CDH6, CDKL2, CELF6, CHD5, CHST2, CLCN1, CMBL, COL19A1, COL23A1, CPE, CRACR2A, CRISPLD2, DAB2IP, DCLK1, DERL3, DKK1, DLEC1, DLG4, DMRT1, DNM3, DSEL, DZIP1, EFEMP1, ELMO1, EMILIN3, ENTREP3, EPSTI1, FAIM2, FAM110A, FAM110B, FAM181B, FBN1, GFRA1, GFRA3, GIPC2, GLRA3, GLRB, GRIN2A, GUCY1A1, GYPC, H1-5, H2AC25, H2AC8, H2BC26, H3C12, H3C7, H4C13, H4C9, HCK, HNRNPF, HOPX, HOXA11, HOXA7, HOXB4, HOXC13, HOXC9, HOXD9, HS3ST3B1, IFITM1, IGFBP7, IRF8, ITGA4, ITPKB, ITPRIPL1, JAK3, JAM2, KCNAB3, KCNJ3, KCNK2, KCNK4, KIF17, KRT7, KY, LHFPL2, LIPG, LRRC14, MAP10, MAST1, MCF2L2, ME3, MLF1, MME, MMP24OS, MSC, MTHFD2, NEFL, NHSL3, NKX1-2, NPR1, NQO1, NRG1, NSD1, NTF3, NXPE3, OLIG1, OSR2, OTX1, P2RY1, PAQR6, PDE3A, PGAP4, PITX1, PLA2G7, PLTP, POU3F2, PPFIA3, PPP1R36, PPP1R3C, PPP2R2B, PRDM13, PROCA1, PSMB2, PTPRM, PTPRN2, RALYL, RAPGEFL1, RASGRF2, RASSF1, RBM24, RGS17, RGS20, RGS7BP, RIMS1, RPGRIP1, RPRM, RUBCNL, RUNX1T1, SEMA3B, SEMA6D, SERTM1, SFRP4, SGMS1, SH3YL1, SLC16A3, SLC18A2, SLC35F1, SLC35F3, SLCO4C1, SP9, SPACA6, SPAG6, SPART, SPINT2, SPOCK3, SRCIN1, ST3GAL4, ST8SIA1, ST8SIA4, STK33, TBX1, TBX3, TFPI2, TLL1, TMEM101, TNFRSF10D, TPM4, TRIM9, TWIST1, UBE2QL1, USP2, USP44, VIM, VSX1, VWC2, WHRN, WNT6, ZBTB16, ZEB2, ZNF304, ZNF655, ZNF71, ZNF793, ZSWIM2

Column: 12885_2024_12626_MOESM2_ESM.xlsx-Table_S3-Unnamed_3
Genes (265): A3GALT2, ABCA4, ABCD3, ABL2, ACTN2, ADAM15, ADAM17, ADAR, ADGRB2, AGL, AHCTF1, AIDA, AIM2, AK5, AMPD2, APOA2, ARHGAP30, ARHGEF10L, ARHGEF16, ARHGEF19, ARHGEF2, ARID1A, ASH1L, ASTN1, ATP2B4, ATP8B2, AZIN2, C1orf146, C1orf87, C1orf94, C4BPB, CACNA1E, CAD, CAMK1G, CASP9, CC2D1B, CCDC17, CCDC18, CD1A, CD244, CDC42BPA, CDC7, CEP170, CERS2, CGREF1, CHD1L, CLCA4, CLCN6, CLCNKA, CLCNKB, CNN3, COL16A1, COL24A1, COPA, COQ8A, CPSF3, CROCC, CSMD2, CTPS1, DAB1, DAP3, DDOST, DDR2, DEPDC1, DFFB, DHX9, DNAH14, DNMT3A, DOCK7, DPH2, DPYSL5, DR1, DTNB, E2F6, EBNA1BP2, ECE1, EDEM3, EDN2, EIF2B3, EIF2B4, EIF4G3, ENAH, ENO1, ENSA, EPHB2, EPRS1, EPS8L3, ESRRG, EYA3, F11R, FBLIM1, FCGR2A, FCRL3, FCRL4, FCRLB, FGR, FHAD1, FIRRM, FMN2, FMO3, GGPS1, GLMP, GNPAT, GREB1, GRHL3, HFM1, HMGCL, HORMAD1, HPCAL1, HSPG2, HYI, IARS2, IKBKE, IL12RB2, IL23R, INPP5B, INSRR, ITSN2, JAK1, KANK4, KHK, KIDINS220, KIF1B, KIF2C, KIRREL1, KLHL27, LAMB3, LAPTM4A, LCE3E, LDLRAD2, LEPR, LIN9, LMNA, LRRC41, LRRC7, LYST, MACF1, MEF2D, MEGF6, MIB2, MICOS10, MRPL55, MTF2, MTOR, MUC1, MUTYH, MYBPH, MYOG, MYOM3, MYSM1, NASP, NAV1, NBAS, NBPF12, NBPF14, NBPF20, NBPF6, NBPF8, NECAP2, NEXN, NFASC, NFYC, NR1I3, NRDC, NVL, OBSCN, ODR4, OSBPL9, P3H1, PADI4, PADI6, PAQR6, PIGK, PIP5K1A, PKN2, PLB1, PLEKHA6, PLEKHN1, POGZ, PPIE, PPT1, PRDM2, PRKCZ, PRUNE1, PRXL2B, PSMA5, PTBP2, PTGER3, PTP4A2, PTPN14, PTPRF, PTPRU, PUM2, RAB25, RAP1GAP, RCOR3, RGS7, RHD, RNF144A, RNF19B, RORC, RPE65, RPL5, RPS6KC1, RWDD3, RYR2, SAMD11, SCMH1, SCNN1D, SDHC, SEC16B, SELP, SEMA4A, SH2D2A, SH2D5, SH3BP5L, SLC2A1, SLC44A3, SLC5A9, SMC6, SMYD2, SNX7, SOX13, SPATA6, SPOCD1, SRSF10, ST3GAL3, SYT14, SZT2, TAGLN2, TARBP1, TARS2, TAS1R3, TGFBR3, THBS3, TINAGL1, TMCO4, TMEM9, TNFSF18, TPM3, TRAF5, TRIM11, TRIM46, TRIT1, TTC39A, TXNDC12, UAP1, UBAP2L, UBE4B, UBR4, UHMK1, UROD, USP24, USP33, VCAM1, VPS45, WDR35, WNT4, YY1AP1, ZBTB17, ZBTB40, ZBTB8A, ZFYVE9, ZMYM4, ZZZ3

Column: 12885_2024_12626_MOESM2_ESM.xlsx-Table_S4-Table_S4_Annotated_marker_genes_found_in_the_Network_of_Cancer_Genes_NCG_database
Genes (83): ALDOA, AMPH, ARHGEF10L, ARID1A, ASH1L, ASTN1, BCL2, BOC, CACNA1E, CCDC178, CD1A, CD1D, CDH13, CDH6, CHD5, DAB1, DAB2IP, DCLK1, DDR2, DHX9, DLEC1, DNAH14, DNMT3A, DSEL, ELMO1, ESRRG, FMN2, GFRA1, GRIN2A, H1-5, H3C12, HORMAD1, HOXA11, HOXA7, HOXC13, IRF8, ITGA4, ITPKB, JAK1, JAK3, LAPTM4A, LEPR, LRRC7, MACF1, MAST1, MEF2D, MME, MTHFD2, MTOR, MYOM3, NAV1, NBPF8, NSD1, OBSCN, OSR2, PLB1, PRDM2, PRKCZ, PTPN14, PTPRU, RALYL, RASGRF2, RGS7, RIMS1, RPGRIP1, RPL5, RUNX1T1, S100A7A, S100A8, SELP, SEMA6D, SLC35F1, SLC44A3, SNX7, SPART, SPATA6, TBX3, TLL1, TRAF5, TWIST1, UAP1, VPS45, ZBTB16
